Source: Rummagene, which extracts columns of genes from supplementary tables. Genes are given as human symbols even where the study used another organism, and not in the table's order.

Genes (5): MYBPC3 SCN5A TGFB3 TPM1 TTN
Column: v1.xml-Table_1-Gene

Paper: PMC13326729
